Gene lists read by software from the paper's tables and supplementary files (Rummagene). Names were converted to human gene symbols, whatever the organism studied; row order is not kept.

Genes (23): ACTN4, AGT, AGTR1, AGXT, AHI1, ALMS1, ANKS6, APOA1, APRT, AQP2, ARHGDIA, ARL6, ATP6V0A4, ATP6V1B1, AVPR2, B2M, B9D1, B9D2, BBS1, BBS10, BBS12, BBS2, COQ8B
Column: 467_2022_5763_MOESM2_ESM.docx-0-ACE
Caption: The nephropathy gene panel includes **1**  Supplementary file2 (DOCX 17 KB)

Genes (23): BBS5, BBS7, BBS9, BSND, CA2, CASR, CC2D2A, CEP164, CEP290, CEP41, CLCN5, CLCNKB, CLDN16, CLDN19, CNNM2, COL4A3, COL4A4, COL4A5, COQ2, COQ6, CSPP1, CTNS, CUL3
Column: 467_2022_5763_MOESM2_ESM.docx-0-BBS4
Caption: The nephropathy gene panel includes **1**  Supplementary file2 (DOCX 17 KB)

Genes (23): DIS3L2, DMP1, DYNC2H1, EGF, ENPP1, EYA1, FGA, FGF23, FGFR1, FRAS1, FREM2, FXYD2, GATA3, GLA, GLIS2, GPC3, GRHPR, GRIP1, HNF1B, HOGA1, HPSE2, IFT122, IFT140
Column: 467_2022_5763_MOESM2_ESM.docx-0-DGKE
Caption: The nephropathy gene panel includes **1**  Supplementary file2 (DOCX 17 KB)

Genes (23): ANOS1, IFT43, IFT80, INF2, INPP5E, INVS, IQCB1, KCNA1, KCNJ1, KCNJ10, KLHL3, LAMB2, LMX1B, LRIG2, LYZ, LZTFL1, MKKS, MKS1, MUC1, MYH9, MYO1E, NEK1, NEK8
Column: 467_2022_5763_MOESM2_ESM.docx-0-IFT172
Caption: The nephropathy gene panel includes **1**  Supplementary file2 (DOCX 17 KB)

Genes (22): NPHP3, NPHP4, NPHS1, NPHS2, OCRL, OFD1, PAX2, PAX6, PDE6D, PHEX, PKD1, PKD2, PKHD1, PLCE1, PTPRO, REN, RET, RPGRIP1L, SALL1, SCNN1A, SCNN1B, SCNN1G
Column: 467_2022_5763_MOESM2_ESM.docx-0-NPHP1
Caption: The nephropathy gene panel includes **1**  Supplementary file2 (DOCX 17 KB)

Genes (23): SIX1, SIX5, SLC12A1, SLC12A3, SLC1A1, SLC22A12, SLC2A2, SLC34A1, SLC3A1, SLC4A1, SLC4A4, SLC5A2, SLC7A7, SLC7A9, SMARCAL1, SOX17, TCTN2, TCTN3, TMEM138, TMEM216, TMEM231, TMEM237, TMEM67
Column: 467_2022_5763_MOESM2_ESM.docx-0-SDCCAG8
Caption: The nephropathy gene panel includes **1**  Supplementary file2 (DOCX 17 KB)

Genes (17): DYNC2I1, DYNC2I2, TRIM32, TRPC6, TRPM6, TTC21B, TTC8, UMOD, UPK3A, WDPCP, WDR19, WDR35, WNK1, WNK4, WT1, XDH, ZNF423
Column: 467_2022_5763_MOESM2_ESM.docx-0-TNXB
Caption: The nephropathy gene panel includes **1**  Supplementary file2 (DOCX 17 KB)

Genes (8): CEP290, IFT140, IQCB1, NEK8, NPHP1, NPHP3, TTC21B, WDR19
Column: 467_2022_5763_MOESM3_ESM.docx-0-Mutation_gene
Caption: 38 pathogenic mutations were found in the non-NPHP1 mutation group, including 5 nonsense variants (13.**2**)  Supplementary file3 (DOCX 25 KB)

Paper: PMC10060285
